Paper: PMC5797644
Source: Rummagene, which extracts columns of genes from supplementary tables. Genes are given as human symbols even where the study used another organism, and not in the table's order.

Column: Table_12.xlsx-Raw_TF_binding_data-name_of_TF; Table_13.xlsx-Raw_TF_binding_data-name_of_TF
Caption: the raw data obtained from the ENCODE web site are shown on the Tables **S12**  List of studied transcription factors  Click here for additional data file
Genes (224): HDAC2 ELF1 NCOA1 NR2F6 TARDBP TCF12 ADNP CUX1 NFYB ATF2 ZNF354B NFRKB MLLT1 E2F1 NRF1 KDM1A CHAMP1 TSC22D4 STAT2 SIX5 HDAC1 ELF4 TFDP1 TRIM24 DNMT1 ETS2 SNRNP70 BCOR GTF2A2 KLF16 TCF7L2 ZNF644 MCM3 FOXJ2 CBX1 GTF2E2 FOS GABPA BACH1 SP1 NR2C2 LEF1 GTF3C2 CREB3L1 PYGO2 GATA1 MCM7 DDX20 NR4A1 DIDO1 KAT8 ZNF584 COPS2 ZNF589 JUN TAF7 CCNT2 NBN NFXL1 MYNN BCLAF1 ZNF740 KDM4B UBTF PHF8 SREBF1 ZNF24 KLF13 RAD51 CREM BMI1 RELA ZNF766 PRPF4 ZNF263 HCFC1 STAT1 MIER1 MNT THRAP3 CEBPB ESRRA ELK1 ZNF197 ETV1 SMARCB1 BRF2 SMARCA5 RING1 FOXK2 MEF2D ZZZ3 YBX3 CTCF ZNF274 RNF2 L3MBTL2 RAD21 POLR2H MGA HINFP KMT2B NONO DEAF1 NSD2 AGO1 TAF15 ZMYM3 U2AF1 IKZF1 USF2 ILK PHB2 SIN3A CBX3 ZBED1 NR2F1 CREB3 FOXM1 MTA2 ETV6 ATF3 HNRNPUL1 ZBTB2 SIN3B MAFK NFE2 ZNF318 TEAD2 ZNF507 TBL1XR1 TCF7 SMARCA4 PBX2 SAP30 YY1 ZKSCAN1 BRF1 PTTG1 ZMIZ1 JUNB HDAC8 POLR3A RFX1 ZEB2 MYC CBX5 SUZ12 ZBTB33 BDP1 JUND HMBOX1 ZNF316 PTBP1 GTF2B ZKSCAN8 IRF1 ARID1B POLR3G CREBBP ZNF639 EMSY TAL1 E2F5 NCOR1 U2AF2 NR2C1 SMAD2 RUNX1 SIRT6 RB1 FUS XRCC4 GATA2 HNRNPL MCM5 MITF TBP ZBTB11 MAX RBFOX2 CDC5L ARNT BRD4 DPF2 ATF1 CEBPG HDAC6 SMAD5 NFYA POLR2A HDGF ZHX1 NFE2L1 IRF2 SUPT5H MBD2 HMGN3 KAT2B ZNF512 ZFX ID3 SETDB1 PKNOX1 CEBPZ TRIM28 MAFG ZNF175 ZSCAN29 ZBTB40 ZNF407 FOSL1 SMARCE1 ZBTB7A FOXA1 YBX1 CAVIN1 KLF1 WDR5 HES1 ZNF83 CBX8 BHLHE40 REST
